Gene lists read by software from the paper's tables and supplementary files (Rummagene). Names were converted to human gene symbols, whatever the organism studied; row order is not kept.

Genes (2221): RMP64 ZFX DNAJB2 DNAAF8 MSL2 BIRC3 SLC25A51 VIRMA BTN2A1 GRHL3 C9orf72 JRKL IL1RAP PIGO VCF2 TM2D2 MRPS34 SEC13 XPNPEP1 GTF3C2 STRADA TRMT10A RUNX2 RPS29 CYB5A BRPF1 ATXN7L1 ATP5PF ITSN2 ARL6 COPA WRAP53 SPOCK2 EIF4E QRICH1 SPRYD7 COL18A1 EEF1D DCAF16 GRSF1 POLE3 CAV1 ENOX2 SCAND1 KDM7A ZNF260 BCAS4 LMBRD2 IQCE PPP1R7 CCDC34 PMM2 PRKAG1 CRK ETV3 USP4 C14orf93 RPGR NCKAP5L EIF3B ANXA6 PFN2 NACA RPS6KA2 NUDT6 SLC29A1 FNTA MKLN1 FAM53C THAP2 AIDA RNF14 SH3YL1 CENPN ADAR HROB SLC7A6 SV2B ORC6 PTPRJ MFSD8 NREP AP4B1 SLC39A10 ATRN ACTN1 SLC39A8 NUDCD2 RPS8 SCAMP4 SGO1 UPF3A IFT54 NDC1 POMT1 NPTN PGAP2 RNF6 HSP90AA1 ARMCX6 MRPS11 BCAT2 SRC EBAG9 SH3BGR ZNF302 HIC1 COQ10A MMP23B ESR2 TPRA1 MADD TTC22 RC3H2 NMRK1 CARF VPS28 ALG2 ALG5 LPXN GPNMB TM9SF1 TMED7 CALM1 ADD3 ERLIN2 PARK7 SETD9 SLC9B1 ZCWPW1 CALCOCO1 QTMAN FANCM FHIT FAM177A1 NRDC BMP2K DDX3Y USP35 KLHL2 ADPGK TBL1X SIRPG YWHAB PTMA RELT CAMKK1 FAM229B RPUSD4 PIGY VPS26B MTRES1 SRGAP3 SCO1 PSMG4 CAMKMT ARNT CCNC DLGAP4 SRRT LRP12 MAPK9 MED18 PPP1R12B TUT7 COG2 GLRX2 CISH ANKS1B AGPAT3 LMF2 CSDE1 MDH1 KDM3A ERLIN1 FKBP5 G3BP2 PHF8 ADK CROT HMGB2 CYB561D2 PIKFYVE RARA MYO3B ARID1B HACL1 TAF8 HIPK1 GNAI2 WWC1 HERC4 SLC5A6 CAMKK2 SYNGR4 UCK1 BCAT1 POGZ ECD ACSL3 DNAAF2 H2BC26 HNRNPA1L2 RASSF1 PLEKHA4 CTSB PCNT TATDN1 PAN2 NTHL1 NEDD1 HENMT1 UQCR10 PTHLH CYREN CARHSP1 MTPN SLC16A1 TRIM2 SLC35A2 CCDC7 CREBRF DYRK3 PARP9 HMGA1 FAM204A NUDCD1 KIAA1191 CYLD LRRIQ3 RWDD3 LEMD3 WDHD1 PTK2 KRAS DUSP10 GFOD1 CCND3 PLPP1 GFI1 FBXO34 TSHR CASP8 SNX11 NAA60 HLTF PALLD AP2S1 FLI1 IRAK3 ARMCX5 P4HA1 RPL27A ABHD15 GALC GNG4 UBE2V1 ATG4A MAPK3 RPTOR FKTN UBE2E1 SETD3 RB1CC1 ALS2 TMTC4 TBC1D15 SPRING1 VMA22 MPHOSPH10 C5orf24 TAF5L INSIG1 NSUN5 AEBP2 SCYL2 SLC9D1 CPEB3 ACSF3 KDM5A KRIT1 HYOU1 COX7A2 FERMT3 ZNF200 UCHL5 LAMTOR3 BCL11A GMEB1 SLC66A2 SP7 ABHD11 ZWILCH METTL18 PLEKHA8 KIZ CIAO2A GPD2 FBXL8 SETMAR GATD3 SERAC1 PXN MRPL30 SUCLG2 EIF4G1 FAM216A ZNF638 DIP2A SDHD ASPH NEDD8 ZNF740 CCDC66 AGAP1 PSMB1 MRPL24 CNNM3 WFDC3 PRICKLE1 FBXO11 SMARCD3 ANXA2 PSPC1 ABCF2 SS18 KCTD20 IQCB1 SLC39A9 HSPD1 SLC46A3 H2AZ2 ASXL1 MIB2 FLVCR1 SEC23B PACRGL ZDHHC3 USP48 SELENOI BANP FBXO28 PITPNC1 TMEM208 EFCAB11 TNIP2 RAPGEF1 H2BC5 DICER1 BCL11B ARHGEF1 KLHL7 RASA1 TMEM216 HIKESHI FOXN3 ZBTB11 TMEM138 CELF2 RPL12 NR4A1 TMSB4X MAP3K4 TMEM258 DLG4 GRK6 CTNS IRF2BP2 EIF4H PSCA TBCCD1 TENT4A POLR3F PPP1R13L NCBP1 HIGD2A PDHA1 BAZ1A NPAT MAD2L1BP PSEN1 RHBDD1 RABGGTA DUS3L COMMD9 CPEB2 EML4 DIDO1 CD200R1 DROSHA ST6GAL1 SPACA9 ITGAV H3C4 SPAG9 PEX1 THEMIS2 RAB5IF PPARGC1B PGAM5 ARHGAP4 MSRA SSH1 KCNQ2 ZNF557 DRAP1 FOXP4 PEF1 HILPDA AIRIM RGS3 SPG21 BORCS7 BTBD19 TMEM70 SUPT20H CDC42 WWOX ECHDC1 NECTIN1 ASNS TRDMT1 PPP1R16B RAP1GDS1 ZBTB21 CLCN7 ITGB1 MTRFR FOSB SPRY1 ADD1 DBF4 MTRR UNC50 DTNBP1 PKM CLIP1 MDM4 H2AC11 RREB1 CXXC1 PRKAG2 DPM3 COPB2 LHPP CFLAR CHN1 FASTK HNRNPC C21orf91 CUL7 KCNAB1 BBX VPS53 VAMP1 ELOB TOX2 TRIM13 LNX2 ANAPC2 MYO18A ZSCAN31 DLK2 PDZD7 SAR1B HEXA TTC39B VPS13D ARF1 ESYT1 C16orf46 TRAPPC9 HSPA8 RNF34 FAM76B S100A4 TIGD1 ZNF274 KAT6A KIAA0232 TJAP1 MTERF4 SLA ZBTB25 APBB1 KHK TDRKH COX11 ZNF436 RNF7 LRRC8D AMACR GRK4 H2AC4 SERTAD3 DNAI7 PSMA1 FAM227B TMC8 TMC4 SLC25A19 MUC4 NR3C2 VCPKMT UBP1 ETS1 DNAJC2 RRAGB PGM1 PATZ1 PFAS LRCH1 ARRB1 TTC39C FAM222B SNURF PPWD1 FBXL13 UBE2D4 SLC25A45 TOE1 NR3C1 DMTF1 ZNF425 LRRFIP2 TCOF1 SH2B1 DNAJC25-GNG10 SIRT1 URM1 EMC10 FGD6 POLR3H SMAD3 KDM5C STK16 ZNF133 PMS1 TMEM134 BCOR KYAT1 ADTRP TMEM41B TMEM255A VPS54 HNRNPAB CCS BCKDHB ZGPAT RAD51 PMEPA1 DFFA PC TAF1C KDELR3 DTHD1 TRAF5 RACGAP1 IP6K1 MFSD1 RUFY2 HINT1 MAPKBP1 SARDH CD83 UBAC2 PLCXD2 SMPD2 GINS3 TSPAN4 ERMARD HHAT OARD1 CREB1 RFC2 CDH24 PPP2R3C PIK3IP1 INKA2 MLF2 SHF RHNO1 BRF1 PLPP5 SENP7 PPFIBP1 SCAF1 POLG RPS6KA5 STAU2 TLCD1 MCL1 TRIM5 OTUD4 ZNF566 TSFM CAMK2B RBM41 PPP1CB MAD1L1 C8G UBE2L6 HELQ TNFRSF10B EIF6 NCAPD2 PSMG1 NRDE2 FCMR TRAPPC6B TTLL1 CDK6 KIF21A HIRA PNPLA4 RAB11FIP1 SCRIB MTF2 QKI RBPJ TSEN2 PTGR3 AASDHPPT MX1 ACOX3 TMEM107 UBE2K ABCB9 OSCAR TAF1 LPP SYPL1 YWHAZ HSF2 AMDHD1 PTBP3 DIAPH1 DYNLL1 REPS1 ZNF3 AP5M1 SURF2 CAMK2G MAPK14 TSC1 DAZAP1 ZNF583 CAPSL ATP2A2 VDAC3 CNBP SP3 CFAP52 ZNF655 FKBP1A POLE RFC3 PCBP2 ATP8A1 PFKM GATA3 HIBCH EPOR ISG20L2 DNAAF5 ARID1A WDR44 EIF4G2 NIPBL FANCI FXR1 CAAP1 KDM2A TMEM43 TMEM135 MACROH2A1 FNIP1 FAN1 MTHFR ATP2B4 ANXA2R METTL23 TNFAIP1 VPS26A PRMT3 SDHC ZBP1 SCYL3 PPM1A CLDND1 BUD23 ZNF438 INTS14 USP37 TRAPPC5 FAIM KATNB1 NOL8 SLC25A39 FMNL3 DTNB NFKB1 CAPZA1 SYAP1 RARS2 BCL2L11 STIM2 SREBF1 RIC8A COPS8 TXLNG PAK1 TBC1D5 TINF2 METTL8 NPM1 UBE4B LYRM4 NR1I2 CLK1 MYL12B BCL2A1 GSS IL10RA LSM14A H3C8 RNLS CDC42SE2 GEM IKZF3 STMN1 ANKHD1 NICOL1 PBRM1 MTHFD2 UBQLN1 OAT STRADB BTF3L4 EIF1AD ZMYND11 LRR1 NDUFB5 NABP1 FBXO22 CD69 PLCD1 PTPRE BNIP1 CSKMT PIBF1 SINHCAF ACSL4 TMEM129 USP2 C2CD2 FOXP1 GTF2H1 BMAL1 KCNK17 HIVEP3 FYB1 SIGMAR1 COX15 CAMK1D MTX2 ABCC4 UBXN11 MKNK1 NDUFS6 CD58 SKP1 TRIM41 GYG1 RBIS CEMIP2 EZH2 GSG1 STAG2 ABCG1 OGA SLC25A13 BAG5 NSFL1C SLC12A2 ATE1 WDCP PPP1R21 PPP6C PPP2R2A DCLRE1C RABEP1 SLC6A6 MEF2A SYNE1 GDAP1 SLTM RAB29 KIF9 PRR4 GDPGP1 ITM2C COQ8B H1-10 MYO1D MAPK8IP3 SPECC1 SMG7 UBE2E3 RRP8 HSCB RNF138 BRWD1 EPB41L4B MPND ASTE1 C17orf58 FBLN7 CEP120 DCAF1 FGFR1 YTHDC1 ASH2L LUC7L3 MCTS1 CITED2 DRC8 TOM1L2 GNAT1 GSTCD PDE8A GCH1 CCAR2 PTPN2 ANKRD13D HOOK2 ACVR1C AGA GBA1 VPS8 ZNF837 PAK6 RDH10 PIGP AGO2 TXNDC17 EIF5B CDCA4 DCLRE1A ALKBH4 TMEM150A AAMP ZFYVE16 ZNF326 DSTN NEDD9 FASTKD5 PWWP2A TMEM164 BIRC5 ODF2 MAP2K5 SYVN1 GTPBP10 RNFT2 INTS9 ARTN SLC25A32 AKAP13 PUM1 NAP1L1 TNFAIP8 JMJD1C XRN1 DCUN1D4 PTPRC C6orf120 ZCCHC9 AGO3 COQ4 PPP2R5C MIX23 ABHD14B TMEM254 ARSB SAMD12 TSR3 CLTCL1 UFSP2 SLC39A13 MFSD2A C11orf71 CXCR4 AMDHD2 GSTM3 CD164 TRMT1 ARL5A OSBPL3 PEX5 ZNF571 YTHDF2 TSEN54 LRCH4 PRKCZ ATG9A TMED5 NIN GEMIN8 KLF10 SYN1 SPOP MFN2 ZNF185 NF1 BTBD7 EZR HNRNPL TRIP12 HARBI1 CHORDC1 HMGCR AGL HAX1 RPL18 SMAD1 RBMS1 CRIPT PAXBP1 NFAT5 DAGLB ABCD3 SOD2 HEMK1 CUL4A HERPUD1 FBXO4 TCP1 SDCBP GPT2 CDNF BTBD9 CCDC50 RWDD1 FUS ZNF2 C2orf76 KDM1B STAT3 SLC12A6 NUP188 TEX10 PNPLA6 PSIP1 CCM2 YARS1 DPP8 ALG13 VPS9D1 TACC1 CMTM7 TSTD1 HCST DIABLO IL6R AKAP9 NAF1 APLP2 RAD51B POGLUT1 ITGB1BP1 ZFAND5 CDK5RAP2 PRPF31 HIPK3 LONRF3 GLRX MYL11 EARS2 TGFBR2 CMPK1 PEAK3 LDB3 ZNF74 SCAF4 P4HTM H2AC17 ELF4 RPS27A TXNRD1 DENND1B SYNJ2 SAT1 PI4KA AFAP1 TUBA4B PCNA RAE1 PTPN13 CRCP NDRG1 SKIL FUT8 ABLIM1 AFTPH REEP6 UBAP2L ERAP1 PTDSS1 SLC11A2 TAF6 WDR7 ACD CEP19 STAU1 C11orf58 ATP5MJ LIAS GDI2 GPBP1 RPS12 UBE2W IMPDH1 FAM111A ATP5MF C1orf52 ENTR1 SUFU RBM19 ARV1 POMT2 YWHAE NUP88 OTUD5 SENP6 DGUOK ATXN7 HNRNPU CIAO2B PDIK1L EDEM2 CCDC157 ALDH5A1 KDELR2 TUT4 XRRA1 ABITRAM IER2 CGGBP1 CDC14A SF3B1 ACBD5 FOXO3 SSX2IP SPATA32 TFB2M DNPH1 RNF38 TMBIM6 FBXO9 WASF1 ERP44 ACIN1 C4orf33 OGG1 G3BP1 SZRD1 ADRM1 LEPROTL1 RABEPK RNH1 ME2 MEN1 CYFIP2 MPC2 FHL2 UGP2 CLP1 CFAP210 GOSR2 MAP4K5 RTN4 DNM1L GALE CD44 ABLIM2 DRC9 DOCK4 RBBP8 ING4 KIAA1549 FOXO4 SLF2 RYK ADCK1 ANK1 NADK2 NFKB2 REPIN1 HAGH ANKRD53 DUT CYP51A1 EPN2 ARPC5 EHBP1 GAK FOXRED1 PHF19 RCHY1 CYB5D1 SPA17 CEP95 DDHD1 KIF1C ELK4 BACH2 MGA ZNF250 DGKA JADE1 METTL26 ZBTB40 WTAP GPR63 ATP6V0E2 CTLA4 RMND1 BZW2 GPR108 GOLM2 LTBP4 PBX3 PPP1R3F HPD G6PD ECI1 AP2M1 RASGRP1 LIMA1 NSD1 PTEN MAZ NFATC2 HMCES PLAG1 TRPC4AP ALOXE3 PRDM1 E2F5 ATF3 ITM2A KMT5B ARMC5 PPM1M TRPT1 RHBDD2 PPIE UTP14A MED23 BTG3 MFAP3 GTF2A1 H4C1 MRPL39 PDE7B MRNIP KDM5D MXI1 DEDD EIF4ENIF1 NTRK1 EMC1 FAAP100 CD109 TAX1BP1 TNFRSF18 CCN4 FHIP1B STX16 LAX1 CEP170 YBEY ATG12 RAB3GAP1 ATP6V1H WDR3 H3C3 TMEM14B GTF3C4 TRIB2 MAP3K12 EPM2A PDS5A TMEM116 NR2C1 CARMIL1 NFIA SEMA3B GUK1 HNRNPF DDHD2 STYX PYM1 SLC25A3 ZC3HAV1 ZNF652 HEMK2 NFATC3 RPL10 ABCC5 SEC22C RAB2B KBTBD4 BACH1 CAPRIN2 CIAO1 NFATC1 TSPAN14 ATL2 NRGN HADH AMD1 CANX CPT1A RPP38 BAIAP2 FAM3C NDUFB3 NME7 ZSCAN12 TBC1D16 POC1B MTIF3 INTS6 GSPT1 DLG1 KCNAB2 YY1AP1 ARHGEF3 PUF60 SLC50A1 TBC1D2B CFL2 SUGCT DEAF1 EGR2 DCTD POLK PEX2 USP9X PIGC LBR SYMPK EPSTI1 IL6ST IL21R CDKN1A STIL HIRIP3 H3C11 CTBP1 ANKRD17 HNRNPR CTF1 ARHGAP25 MARF1 GPBP1L1 CISD2 ACADM ZNF692 GSK3B TULP4 MGAT2 NPHP1 FRS2 PRIMPOL RBFA CELF6 MAP7D3 DYNC2LI1 UBE2H DNAJB12 CTSC NF2 NSL1 TANK SMC1A NCOR2 EIF4A2 FST TXNL1 ZNF397 SLC16A6 ZNF32 FBXO15 BTRC PDE2A CLCF1 LDHA PPA2 CAPN10 TRIM35 MIEF2 GOLGA3 RABL6 INPP4B STK26 ZNF239 TMEM198 ZFYVE28 WDR81 SPTAN1 LRP8 MRM3 EIF2B4 LIN52 RRP1B MOB4 METTL9 AHI1 KCNIP2 ETFDH ANP32E DHX9 TMEM11 SCFD1 ADAM15 STKLD1 SLC31A1 TJP2 RPS24 TSPOAP1 MBP H2AC8 ADAT2 DSTYK ZBTB14 CRMP1 FYN USP16 CITED1 KCNQ5 MINPP1 BPTF FIBP CMTR2 ZNF33A SCO2 LTB4R2 HMGCS1 SLC39A6 ZNF37A ARL4A RNF19A ZNF706 MED15 ZKSCAN5 DNM3 NT5C2 RLIM ERBIN BAD RNF213 PIGA GRB2 ING3 SPG11 PTCD1 KATNAL1 CCDC148 EIF5 PLAGL1 THUMPD3 KLC2 RRBP1 DAG1 HNRNPDL AP1AR LUC7L SIRT3 LRRC24 CTSA ABHD2 OGDH APBB3 DDC KDM4C RNF135 PLCL2 SEC24B LTBP3 GTF3C5 KLHL5 SHOC2 CAPNS1 PODXL SMARCAL1 FTSJ1 NCOA7 RFC5 TMEM231 CPSF7 SHOX2 SMIM29 PIAS2 NFE2L2 SGK1 VDAC2 MRPS27 BCL2 ACAD9 TSEN15 YPEL5 CRHR1 PTPRH TCTN1 SUN3 RIF1 RAD51AP1 MALT1 ZNF84 QSOX1 GPR137 CILK1 MBLAC2 ORAI2 PPP1R8 ABHD17B PUS1 ST3GAL3 RTEL1 FPGS PRADC1 U2AF1 KIF18A TTLL11 ACTR1A HNRNPUL2 IL16 AKAP7 DPYD MYO5A MRPL57 SNX3 TMEM106B TENT4B NUP62 ZNF451 GID8 DENND4A PRKAA1 DIPK2A TSLIG3B ATG16L1 PIERCE1 MANBAL NSD3 NR4A3 SMAP1 TIPARP CARS1 SLC10A7 TBC1D7 RNF166 NEDD4L ARHGAP26 MOB3A AMZ2 MUC1 FECH VAPA NUDT4 GTF2I DCDC1 RCOR3 STAT6 RNMT NKIRAS1 FIP1L1 PURG TPR PDE4B MTFR1 SMIM8 PUSL1 PDE4D FLII LARP1B RUNDC3B FYRD1 CACYBP TMUB1 MLLT11 FASTKD3 PARN SRSF5 INPP4A FAM133B DEPDC1B UBE2D2 KCNH2 BPHL EFCAB5 AP3S2 TMEM214 EIF5A GEMIN4 CTNNB1 LGALS8 BCL7A CXorf58 CCNT2 GART MFSD12 NOS3 HNRNPK SPATS2L ZFAT APP H2BC15 ANXA11 ICA1 RBM6 SUGT1 ATN1 TCEANC2 TYMP EED HEY1 RUNX1 TPD52L2 REV1 UBR2 TMEM167A ITPR1 AZIN1 FBH1 HNRNPUL1 AZI2 BIN1 SLC38A6 CREBZF PCDH9 ZNF234 PAIP1 FNDC3B AGBL5 PIGG ZMYND12 BOD1 VPS13B ATP6V0B POLR3B CD47 RPE B3GALT6 CDH23 WRNIP1 PDHX USP1 ZNF219 PICALM C2orf15 CAB39L ATXN1L RPLP2 PRDM2 VDR CCDC59 ST8SIA4 RFESD ELAVL3 C20orf204 POC1A IKZF5 EPM2AIP1 SPATA13 PLEKHA3 BCORL1 SLC7A6OS HARS1 APTX PHF12 PIH1D2 PROSER1 TREX1 CRAT ATP5F1D CYB561D1 UFD1 CHD2 LEF1 CENPL CAST EML3 HMGN3 PRDX5 CBX1 ZNF511 PRDM8 ASAH1 HIPK2 HDAC11 HSPBAP1 CBLL1 NSMAF ZNF605 ACTR2 MSMO1 PRUNE1 ATP5MC2 CASP6 THYN1 SLC4A2 SNRPD3 HPS1 HIF1A STAT1 MAPRE2 OGT GAD1 LETMD1 ATP11A ZC3H14 RNF4 CDCA2 SLC35A5 PRDX1 CSK RAB28 CDV3 CNOT4 EPB41 TGIF1 CDK17 MYBL1 ACVR1 KLF11 TMEM68 NEK8 HTATSF1 AMN1 NUP58 ZMYM5 PPP4R3B PDP1 SCNM1 TSC22D3 RERE CHID1 NEO1 COPS9 NDUFAF3 ZNF197 FBXO48 PEX13 MAPK7 GXYLT1 GCC2 STRBP LCLAT1 UBE2D3 MKKS CAMK2D PHF21A TOM1 DCAKD NCBP3 FBXW11 BICD2 SLC16A3 ALDH18A1 TMEM64 PHKB UBA6 SLC26A11 BTBD1 AGAP3 RCE1 ATP6V0A4 SLC25A25 CAB39 ST3GAL1 HOXB5 CDK13 CBX3 CKAP2 TSNAXIP1 EXTL2 LARP7 TRAF6 ALDH16A1 COG8 FYTTD1 PSMG2 NOC2L CSNK1D AP3M2 ZFYVE19 NEIL2 CARNS1 ARIH2 HNRNPD HADHA CRACR2A WDR1 TET2 ENTPD4 TEX264 ASCC3 FBXO32 ATXN2L COPS7A CSNK1A1 EOLA2 HDHD5 KIAA0319L PTCH1 MPRIP QTRT2 DUSP4 GPHN AMPD3 FBP1 MOB3C SNX18 MRPL33 ALG3 SNRPC SYNCRIP CCDC43 CSNK1G3 HRAS KPNA1 XPO7 AHCYL2 ZPBP2 PSAT1 NDUFB2 INPP5D TRIM4 ZNF384 FBXO5 DNAJC21 RAB40C PTGES2 HNRNPLL GNL3L CHST11 PITPNM1 WAC BUB3 TERF1 PTCD3 GLB1 TSPYL1 SMPD1 PGM3 DOHH RAB23 PLCG1 OSBPL8 BACC1 THADA MKNK2 PIK3R5 TTC14 NAA16 ATG10 ASB6 SLC35B3 ETFA VHL UBQLN4 DDX51 PDCD10 PTPN6 SLC37A2 ARAP1 REX1BD NDUFC1 ACAD11 SPCS1 EMC8 WASHC5 GLYCTK GPN1 PSPH NCALD RBL1 NUTF2 BCAP29 IRAK4 CDC50A MORF4L2 TPK1 RAPGEF3 FBXO21 GATC GSE1 CNNM2 POLR1B THBS3 MSI2 MINDY2 MRRF RAPGEF6 SLC38A1 CCDC88A ZBTB10 KEAP1 ATXN3 FLNC MAF KTN1 STYXL1 CMTM3 SH3BGRL ANO6 CEP44 RPS14 ERLEC1 B4GALT4 TRMT2B DAZAP2 ST6GALNAC3 PDLIM7 HBS1L CASP2 ZBTB16 CDCA3 MAST4 MRPL21 IFT122 ZEB2 PAICS RAB1A CEP85L CTDP1 H1-4 SH3KBP1 CDKN2C TNFSF14 CCDC25 DET1 CRY2 PDLIM5 NUDT9 SAR1A SEH1L SMARCAD1 CD2BP2 COMMD7 COMMD6 LINS1 MAX PIK3R3 COG5 PTPRN2 DDX25 RAPGEF4 UBE3D TMEM60 RBM38 KCTD1 SMAD6 DCUN1D3 PTP4A2 SPON2 SAE1 FHIP2A GEMIN7 TP53BP2 MED22 ARSK ATXN1 TBC1D14 DUSP6 WNK1 NR1D2 TPD52 NCK2 OPA1 DOLPP1 SOX30 C19orf44 INTS13 HMGXB3 MDFIC CRELD1 ORC4 SERP1 RPN2 CCPG1 TRAPPC12 HIGD1A CEP55 GRM8 ZMAT3 NCKIPSD TFEB ZFY DNMT3A HDGF SRRD RAB37 CYB5D2 NGLY1 TCP11L1 SIRAL2 NDUFA2 LIN54 SRSF2 AP1G1 SLC37A3 CINP ZNF646 KLF6 ZBTB33 ECI2 UPP1 CEBPZ SNRNP35 CDC16 H3-3A GSN CUX1 TGFB1I1 CLDN12 FLT1 VIPAS39 MAP3K3 DUS2 SYT3 NDUFA1 CEP43 BAX DEK RNF170 HDAC7 HGS SMIM12 TYSND1 MIA2 TMEM131L RAP1GAP PXYLP1 ATP2C1 RNF115 NIPA2 CCDC102B KCTD7 SIPA1L3 MTFP1 TTC19 CBFB CRBN H2AC6 EEF1E1 RGS10 SAMD4A SENP8 PNO1 SUPT3H ENO3 PFKL CPM FBXL19 MLLT10 ERC1 CEP57L1 FCGR3A E2F4 NFX1 THNSL1 TGFA ROMO1 AAAS RITA1 CD247 TLE3 SIL1 FTO AP2B1 PRKRA TRIM33 MTREX CLHC1 BCLAF1 SEC24C PCDHGB7 ADNP RFX3 SEMA4D METTL21A PPFIA3 RPL31 KYAT3 SLC3A2 MORF4L1 RBM17 TRMT2A ZNF570 CPSF2 DOCK9 VWA8 PHYH ZNF829 NKX2-5 ZNF771 NUF2 MCM7 SIRT5 HNRNPH3 CLASP1 SLF1 H2AC20 CEP290 NFIC SERBP1 MRPS33 TDRD3 MAPK1 GNAS SMARCA2 SYNJ1 MRPL50 MRPL13 USP8 LDLRAD4 ZNF22 SOCS5 MCPH1 ARK2N FBXL5 SCAMP3 RNASEH2B COQ6 TCF7 TRAPPC2 NCOA3 ALDOA MGRN1 TRIM24 MLPH HTRA2 ING1 NNT LRRC27 AIFM1 LGMN SGK3 DPH2 SAP30L SERINC5 TRIM7 PPM1B PHF7 NAAA APBB2 AMMECR1 SLC39A3 C7orf25 ADARB1 UTY ETNK1 WHRN ROR1 PRKCB BOLA3 TUBGCP5 CHRAC1 FCHO2 LIG4 HAT1 DCAF8 ICE2 SC5D SNX14 TMEM177 SMG6 MBD1 CLCN3 TFRC PAIP2 CDCA5 ATF4 PPP3CA GPR107 CEBPA NR1H3 IQCH LIPT1 ZFP64 RNF216 LSM5 KIF2A TMED8 PRPF40A PCCB DEF8 ZYX CSTPP1 TMX2 PHF6 ALDH3A2 TOR2A CTDSP1 EMC7 MYB MEMO1 PLEC RNF13 MIER1 TIGD4 PRR7 STK24 N4BP2L1 CNPPD1 RELA CLK3 RUNX3 WDR53 CCDC163 BBC3 VPS50 PACS2 ZMYM2 GNG3 CCNDBP1 ACCS ZMIZ1 PSMG3 HPCAL1 MTIF2 CTIF GTF2H3 MKS1 PTK2B FBXW2 DERL1 XKR9 VEGFA SFMBT1 L3HYPDH NECAP2 WDR89 SGCE PARL ADAM22 EXD3 GOLGA4 TEDC1 SPATA1 SMPD4 MICOS13 DMAP1 CREM UPF2 IPCEF1 KANSL3 NDUFV1 BUD13 ITPK1 VRK2 UBASH3A FSAF1 MAPT KIF15 CD244 ATG7 BMP1 SLC2A9 RAD54L ATP1A1 SREK1 RAD1 ELMO2 PRCC MGAT1 GCAT SHARPIN DERL2 CEPT1 GGCX CCDC107 MRPL10 LCORL TRMT1L POLR2B DHRS12 SPAST THTPA INO80C VGLL4 TK2 MAFF SLC23A2 TNIK PHF10 SEC31A RTN2 LACC1 RFXANK CAGE1 ARMC8 SLC35A1 ANKRD12 TCERG1 CLCN2 VKORC1 TRNAU1AP PIGL NLRX1 IFI27L1 NDFIP2 PARP8 C15orf40 SNX15 OCIAD1
Column: supp_jem.20141380_JEM_20141380_TableS2.xlsx-GeneID_Suppl_Table2_Feb2015_txt-Unnamed_14
Caption: Supplemental Material

Genes (959): ZFAND5 ATXN2L GTF2I USP5 HTRA2 MCPH1 PHF7 KCNIP2 VEGFA ATP5MF INTS12 CLASP1 RAPGEF3 FCMR SMARCAD1 RTN2 ALDOA PTHLH FYN ADD3 ITPR1 SMG7 FCGR3A CAGE1 SNURF MDFIC CDV3 ANK1 EEF1D JKAMP TRPT1 ACD SLC38A6 VDAC2 GATC SLC29A1 RIBC1 PLPP1 GFI1 EIF4G2 PDHX ASNS PPM1B PDE2A CDK5 ATXN3 ALG2 ZNF260 CYREN HSPD1 ING4 PLCXD2 EPN2 METTL25B PRKCZ DRAM2 LARP1B KLC2 SHOX2 SMPD1 GRK4 HHAT STRADA CNBP NDUFAF7 CD47 KIAA1191 FKBP5 LDHA MBD4 PDHA1 METTL15 ZMAT5 PIGF GEMIN7 OTUD4 GNG4 NGLY1 THEMIS2 DDX31 MTERF4 TDP1 CITED1 MORF4L2 COX11 ASPH SLC35A2 XRCC4 CTSB CCDC66 RAD51B LTB4R2 CLDND1 WTAP NCBP2 FAM111A TUT7 RNF38 C11orf68 TOM1L2 HIKESHI OSBPL3 ENTR1 CAMK2B CFL2 RBBP8 MTX1 CMTM3 MED22 CCM2 RBIS SSX2IP NACA RBPJ BCL2L11 IFI27L1 EMC8 UBE2V1 ORC4 MAX OTUD5 ARMC8 ZC3H14 TTC39B DARS2 CTNNB1 NFATC3 ZBP1 BANF1 KIFC3 RPL3 NCOA3 SF3A1 HMGA1 INVS OCIAD1 NEDD1 ABCG1 USP1 ERC1 METTL26 ADPGK TEX264 BLZF1 ECHDC1 ANKZF1 AGA TBL1X GRK6 BAD SDHAF2 RBM18 CLCN6 NDUFB9 CHID1 PTPN2 AFG2A ZNF568 NIN CYLD UBE2K RPUSD4 NECTIN1 ZGPAT GINS3 WWC1 BCAT2 BET1L CAST PPIL6 TNNI3K KMT2E GSN ZBTB21 CYB561D1 S100PBP CASP8 TRAPPC2 LAMTOR2 MGRN1 SAP30L CAPRIN2 CLK1 C14orf93 ZCCHC9 PPP2R5C TLE3 ZEB2 H2AC7 TCF12 NSUN5 RABL6 PGAM5 LIMA1 NPHP1 DIS3 SEC23B KCNQ2 PDIK1L MRPL47 LTBP4 EME2 PSMG4 ARMCX6 KRIT1 RFC5 ZMYND11 PAICS IQCB1 ZNF200 ABHD14B MAFF ATP2A2 GPN3 RNF6 DDHD1 SMIM29 ZNF566 JRK ADD1 RAB29 RPGRIP1L CIAO2A CYB5D2 DCAF8 HNRNPC TNIK PTK2B KDM5D KDM4C CAB39 RNF135 KCNQ5 EGR2 TOX4 FUS ORC3 CPSF4 SH3YL1 GDAP2 HNRNPH3 ZFX ARL4A NR1I2 APBB2 UBE2D3 RTN4 APLP2 PRDX1 MAPK9 CAMK2D C3orf18 PPP1R13L DYNC2LI1 RAD1 NDUFA2 RUNX2 MLH1 KLHL23 RPL4 NIPA2 GMPR2 LRRC27 DCLRE1C NEIL2 PROSER1 SWT1 ERLIN2 RO60 TSEN15 PDLIM7 PAXBP1 PPP3CA NUP62 ENO3 YPEL5 DUOX1 SLC6A6 MUTYH SEC13 PNKD DMTF1 DDHD2 LRSAM1 ZNF438 GEMIN8 SLC25A51 ICA1 DBI NFYA IKZF3 ADAR ERLEC1 NOL8 PPP6C PTCH1 STK26 NCDN ATXN7 BMP1 C5orf22 ITPK1 MIB2 RNH1 KIAA0825 TMEM255A PRMT7 FGFR1OP2 EVI2B NDUFS3 WDR20 NREP DAG1 NEO1 AFTPH HNRNPR FBXW11 LRRFIP2 HERPUD1 FBXL13 BNIP1 ZBTB1 KLF6 PRMT3 APBB3 HPS5 ANKS1B ZNF655 BAX SPATS2L MRPS2 CSTPP1 MIEF2 CTU2 TCP1 AP3S1 WNK1 LIN54 ZMYND12 BCLAF1 KIF9 TDRD3 LYSMD1 LRCH1 ING1 CRELD1 TOX2 GART TIMM8B AIFM1 FNTA MAPK3 THYN1 FGFR1 SLC35B3 LIPT1 NFKB2 RABEPK QTMAN MKNK1 BCL11A MEN1 LRRC56 RPL31 TCTN1 DNMT3A SMAD3 TSEN2 HSD11B1L MTRR AZI2 SNX18 POC1A TK2 HMGB2 SPOP SEC31A DTWD1 TSPAN4 SYNE1 DIABLO PUF60 RUBCN CYB561A3 IMPDH1 TPD52L2 PAN2 BIRC5 STAU1 C15orf40 CASP3 TRIM5 CD200R1 ARF1 RAB40C ZNF384 AMZ2 STX8 SYT3 FOXP4 FIP1L1 PNPLA6 DNM1L ARMCX5 RNF14 PPIE DIP2A LMLN PARP2 EMC10 PRDM10 NOS3 RWDD1 SERBP1 TCOF1 RAD51 DCAF17 TAF6 COX15 TBC1D15 MFAP3 SLC39A6 ABHD17B ST6GAL1 CD109 DAZAP2 LSM5 RACGAP1 TMX2 PSMG3 PEF1 UBXN11 BAIAP2 NEK11 DMAP1 GNL3 CD244 MACROH2A1 FUT8 SDCBP SOD2 LYRM4 TGFB1I1 COPS7A APP EXOC5 NKAPD1 DET1 TTC13 BPHL SLC50A1 PRKRA STAT6 CHEK2 HIGD1A SYNJ1 PSIP1 BRWD1 CTSA ZNF557 FXR1 NCALD PHKB YY1AP1 NPTN ARFIP1 ILK CALCOCO1 DUT SPRYD7 AKAP7 TM2D2 STAT3 TMEM231 CTSC BACC1 REPIN1 PLPP5 CDC40 G3BP2 NR2C1 ZNF706 MCM7 HNRNPD TATDN3 BCAS4 PCBP2 CAMKK2 RPS27A POGZ BBC3 DPP8 MIA2 YBEY LDB3 ACBD5 RPS20 NKX2-5 CRACR2A RARA TNFRSF18 PTPRC EIF4G1 TCF7 PDCD4 PPA2 ANKRD16 PTPN6 ARHGAP25 JMJD6 ATG7 ECI2 ZFP64 CDH23 ZNF219 RNFT2 ATP5PF CEP83 IPCEF1 CARS1 INSIG1 EARS2 ZNF274 TMEM80 TSFM SDF4 ATL1 CAPN10 CREBRF CRHR1 ATP2C1 CENPN RPP38 TBP PALLD PIGX GCH1 INPP4A PREPL RPS14 PBX3 RCHY1 RAB5IF TRMT2B C21orf91 TMEM177 NUDT4B GSTZ1 BTBD7 POMT1 UTY FBXO8 BIN1 SAE1 GABPB1 TJAP1 NFX1 NFIA PURG CAMKK1 PMEPA1 MAPT CNNM2 SP3 ITSN2 CD164 UBP1 RNF170 POLR1D SLC25A19 FAN1 MOB4 ZBTB14 RFESD KBTBD3 ACP2 DRC8 ZSWIM7 NDE1 MEF2A PCID2 ATG13 INTS6 PNPLA4 ASAH1 CDC14A RAP1GDS1 IGHMBP2 MYB PARP8 MUC4 MAD1L1 KAT6A NECAP2 BTF3L4 PRICKLE1 MYL12B SH2B1 BCAP29 TRDMT1 TMEM135 DEDD SYNCRIP USP8 ACSF3 ZFYVE28 TOM1 CITED2 MKLN1 EIF4ENIF1 SLC39A8 AMACR GRM8 PSMD10 TRMT10A ZSCAN31 PUS1 ARL6IP6 CD58 CERT1 SLC25A3 TIPARP ADAM15 TXNRD1 TRMT2A GPR107 CD44 DTNBP1 STAG2 PGAP2 DUS4L CCDC50 CAV1 MIMS1 ADARB1 DTNB GALE SLC12A6 SGCE STAU2 SIRT3 ZEB1 NDUFC1 ASB7 RMP64 RBM19 SLC25A13 ACIN1 ZNF37A EIF5A ZNF276 POFUT2 APOO OPA1 TSC1 SMPD4 ANP32E PDCD10 CCDC77 PATZ1 PLAG1 VAMP1 PDE4D GBA1 BCAT1 MGAT1 MAPK7 TNFRSF10B PDE4B MADD MPC2 EIF2B4 PPP1R12B INCA1 SLA KLHL7 STX16 ZNF540 TGIF1 HDGF CARF TRIM13 INTS9 BMAL1 FAIM NDC1 ANO6 PEX2 CCT6A C9orf43 CSNK1G3 PDLIM5 CRAT TTC39C CPEB2 RIF1 H2AZ2 ZNF185 SFMBT1 ST3GAL3 FANCD2 RBMXL1 SGO1 CLCN2 ETFRF1 ZGRF1 CBX3 CAMK2G CTNS SERINC5 COL18A1 TEDC1 NR3C1 CCNDBP1 ECD ATP6V0A4 ALG5 RPL9 ATL2 SLC11A2 RAB37 PTPN13 P4HA1 NSFL1C HNRNPDL CCND3 IL1RAP MRPS11 PRR7 CEP170 CDC42 GLT8D1 CELF2 ZNF721 CDC42SE1 GPN1 IZUMO4 TMED5 ANKHD1 SINHCAF COQ6 KIZ CCT7 NMRK1 ITM2C STMN1 FKBP7 SKA3 TTC3 RAB28 BSCL2 FOXM1 PLEC CCDC163 ALG3 LPP ACTN1 XPNPEP1 PIKFYVE ZNF668 SLC26A11 LTBP3 ZDHHC3 TARBP2 PEX11B WAC ALG13 CFLAR CHCHD4 NPM1 ZNF674 TMEM41B ZMYM5 ABLIM2 TRAPPC5 TSTD1 METTL25 VRK2 LRP8 ANXA11 FBXO11 ZNF239 SLC66A2 TMED7-TICAM2 ZNF189 SRRT FIBP STIM2 RAPGEF6 HNRNPF CLDN12 MINDY1 NAA16 RPN2 TRAF5 CNST PMS1 SUFU FLT1 PARP9 NFAT5 SLC16A3 H2BC5 FHL2 KCNAB1 MAPKAPK5 DDX54 HNRNPK MFSD12 WDR44 TP53 HAGH RREB1 AGL TACC3 GOSR2 ABLIM1 RNF4 MTF2 PTBP3 CIAO2B PDP1 RAD51AP1 ACADVL ODR4 BANP ARID1B ANKRD13C IQCH UBAC2 TECPR2 PHF6 ARTN PHTF2 ABHD11 EPB41 TYMP TAF5L NFATC1 MBD1 HMMR CREBZF EDEM2 SMIM12 ATP6V1H SRPRA PHF8 RCOR3 LTAP1 NFATC2 YWHAZ WWOX TSC2 KIF21A LGALS8 UBOX5 KLHL2 MTIF3 BAG5 TRMT112 CCDC122 PPP1R8 PAIP1 SH2D2A DIDO1 SIRPG NACC1 BZW2 TJP2 OGDH MUC1 LINS1 GLB1 TDRKH NDUFA3 ZFY NFE2L2 PTPRN2 ARHGEF1 TSHR EIF4E EIF6 GYG1 CRCP CREM CSDE1 LYRM1 ST7L NCAPH2 ZNF583 QKI TBC1D7 UFD1 SKIL PAK6 DALRD3 VPS13B SCAF4 LEF1 SPG21 HINT1 CD69 BABAM2 VCF2 PKM RUNDC3B TOR2A GLYCTK GSPT1 KYAT1 ANXA2 SLF2 SDHC EXTL2 RPAIN KLF11 EHBP1 NEK8 OGG1 LIN7C RFXANK ATRAID NF2 BBIP1 PEX5 ACVR1C PKP4 RNF166 TUT4 YTHDF2 SENP8 VPS13A ARL5A FBXO15 ITGB1BP1 MBNL1 POLR3H RPS24 WDHD1 COPA TMEM134 GNAS USP16 THTPA MAPK14 ERP29 MTRES1 SCO2 SKP2 STRBP PRKAR1B ADAM22 TMEM70 RGS3 PPP1R21 PUS7L U2AF1 DUSP10 TMEM216
Column: supp_jem.20141380_JEM_20141380_TableS2.xlsx-GeneID_Suppl_Table2_Feb2015_txt-Unnamed_15
Caption: Supplemental Material

Genes (477): TRPT1 GMPR2 CRCP PAICS PLAG1 RO60 ZFP64 OSBPL3 SLC12A6 ERLEC1 BCAT2 PTPN13 PHF8 PEX2 HSD11B1L C3orf18 ARFIP1 MINDY1 FAM149B1 GSN FCGR3A PREPL MIB2 MYO9A ZNF438 MGRN1 CAV1 RAD51 NFIA ATG4A FGFR1OP2 YPEL5 CLCN6 RMI1 TATDN1 EIF4G1 TSEN2 PBLD UXT NDUFAF3 NEDD1 FYTTD1 CD164 HRAS APIP RPS27A CERT1 CFAP52 ABHD14B PMPCA P4HA1 METTL26 C15orf40 NEK11 CAMK2B INTS9 MPC2 CTU2 NSUN5 PPP1R12B ALG3 IPCEF1 TMED5 SNX1 ZBP1 KYAT1 RREB1 CAST SPOP PCBP2 SMPD4 ADAM15 CNBP TAF6 TCF7 PSMD13 PDHA1 SYNJ1 TMX2 CXorf58 DPP8 RIF1 BTF3L4 TTC39B TNIK KCNQ2 PEX5 GNL3 STAT6 STAG2 SYNCRIP PJVK ANK1 TOX2 PPP1R21 TCOF1 IL1RAP ANKZF1 ANO6 DTNB RPL7A ARMCX5 ODR4 KTN1 GABPB1 BZW2 SCO2 FAHD1 LRP8 CHID1 CSNK1G3 RNH1 NACA CENPN FUS RCOR3 TSPAN4 AMACR RAB2B ATG13 NOS3 CD44 ARMC10 STMN1 KDM4C FAM111A EIF5A BIN1 CIMAP1B PTPA CMTM3 MTTP RAPGEF6 THAP6 NIPA2 VPS13B ZC3H14 MLH1 CES2 GRK4 ZWILCH HPS5 OSCAR PDP1 TRMT1 HMMR ALG13 SLC11A2 TGIF1 SH2D2A LTAP1 PMS1 HNRNPC RNF38 PRR7 ZNF260 GLYCTK NDUFC1 TCTN1 ARMCX6 CYB561A3 NHLRC3 MTIF3 SAE1 VEGFA EEF1D SAP30L NREP NMRK1 HNRNPR ADAM22 DIP2A NCALD SLC38A6 INCA1 KIF21A NEIL2 TBC1D7 ACD PTGES2 AGL CFL2 PRDX5 ATP2C1 ARTN CSTPP1 NDUFA2 KCNQ5 RPAIN LYRM1 VPS13A ATP5PF AMZ2 ARHGAP25 POMT1 LEF1 EGR2 MYB PKP4 TK2 VRK2 TSFM MIEF2 DAG1 TRIM13 ADARB1 MUTYH DAP3 SDCBP CYB5D2 MBD5 TRMT2B ILK RNF170 ACAD8 CCM2 DRC8 MAFF HNRNPF HMGA1 ARFRP1 LINS1 ST3GAL3 TJAP1 NCOA3 CREM ASPH KRIT1 VCF2 PTHLH ZNF200 ECI2 MAX CLDND1 ERC1 NCAPH2 ATXN2L CYB561D1 PRKAR1B BANP SINHCAF PDE2A RNF14 LDHA CAGE1 CTSB MEN1 MORF4L2 ATXN3 GSTZ1 KLHL7 SEC23B EPB41 TOM1 GPN3 DIDO1 LRRC27 NCDN MTERF4 MKNK1 RTN4 GTF2I FNTA CELF2 PTCH1 KYAT3 INPP4A CAMKK2 CTSA CITED1 CDC45 SLC5A6 LTB4R UBE2D3 CAMK2D ZNF384 COX11 BAIAP2 PALLD MIA2 ANXA2 XRCC4 SERBP1 CCT7 WNK1 POFUT2 OPA1 FAN1 NIN ADD1 TMPPE UQCR10 CAPN10 TSC2 CRHR1 RAB40C MBD1 KLF6 CASP8 VDAC2 FGFR1 LRSAM1 SDCCAG8 ABCG1 SRRT ZDHHC3 ARF1 ABHD11 LIPT1 STAU2 GATA3 KCNIP2 DIABLO WDR20 BAX MEF2A SEC31A GART RBPJ RPS24 DAZAP2 MROH8 TP53 CPSF7 STRADA TCF12 ATG12 ACP1 ANKRD16 MTF2 OGG1 PAXBP1 ING1 ASNS STX16 GPR137 COA8 NFAT5 PARP9 TARBP2 PMEPA1 TDRKH NUP98 CROT NF2 ZNF566 NR3C1 PDLIM5 HNRNPD HIKESHI CD200R1 ST7L APLP2 MAPK7 CREBZF PNPLA6 ACIN1 LIAS STAU1 GCH1 SLC26A11 CCNDBP1 FOXM1 SSX2IP KIF9 MADD MARF1 HNRNPA2B1 ABLIM2 BMP1 SDHC TOR2A PPP2R5C PIGP NFATC3 BBIP1 TXNRD1 COG5 DCLRE1C TPD52L2 TBC1D15 PDCD10 ANKHD1 GNAS CARS1 MACROH2A1 HHAT DMTF1 IL4I1 APBB3 YWHAZ TRAPPC2 ARID4A MRRF DBI OTUD5 TBL1X CAMK2G PPA2 COPS7A NFATC1 TM2D2 CCDC163 PPM1B RABL6 APP RBIS ZSCAN31 LMLN SH2B1 IKZF3 SLA KBTBD4 PLEC PUS7L CENPL RAP1GDS1 DCAF8 DRC3 BABAM2 MUC1 BCAT1 PCID2 DCAF17 RAB29 KIFC3 WASF1 KLC2 ING4 SMG7 PPCS EIF2B4 IFT122 AIFM1 SGO1 ZFX FAIM SEC13 CHEK2 CLK1 AHI1 MAPT OCIAD1 ZNF655 SOCS4 IMPDH1 QKI NSL1 ZFYVE28 ATP5MF PIH1D2 MFAP3 MAPK9 PTPRC ECHDC1 FLT1 NPHP1 BPHL SPATS2L SGCE BNIP1 LYRM4 PTK2B BBC3 CPEB2 H2AZ2 RFC5 ZEB1 SLC30A7 CLCN2 NPTN GPN1 ZNF185 PATZ1 DNAI7 CINP PBX3
Column: supp_jem.20141380_JEM_20141380_TableS2.xlsx-GeneID_Suppl_Table2_Feb2015_txt-Unnamed_16
Caption: Supplemental Material

Genes (238): MUC1 VCF2 RAPGEF6 TM2D2 OGG1 FGFR1 RAP1GDS1 ARMCX5 SGO1 HHAT MAPT SLC12A6 AMZ2 DMTF1 ASB3 GMPR2 TCTN1 DAG1 TECPR2 CAMK2G PEX5 CAMKK2 CNPY4 ATXN3 ADAM22 SH2D2A CD164 RHNO1 CKLF OCIAD1 LINS1 DBN1 ECHDC1 VPS13A NCALD ZNF185 STAU1 ST7L CREM CDC45 CHCHD7 NREP LEF1 ASNS NIPA2 PLEC CLCN6 ZFX LIPT1 C15orf40 MYB RNF38 STAU2 TGIF1 ZNF200 BANP CREBZF EEF1D EPB41 ZNF438 BORCS8-MEF2B POMT1 APLP2 KLHL7 ARMCX6 DTNB ARMC10 PTPA FAM111A TP53 CNBP C3orf18 EXOSC7 CCT7 TCOF1 FUT8 ATP5PF ZEB1 MORF4L2 DRC3 FAHD1 CAST MKNK1 MAPK9 DAZAP2 SPOP GTF2H1 TJAP1 BABAM2 UBE2D3 TPD52L2 RBM18 SLC3A2 DIP2A PPM1B SYNCRIP ADARB1 CYB561D1 SLC11A2 PNPLA6 IL1RAP ABLIM2 LMLN OPA1 ORMDL1 BCAT1 SMPD4 FCGR3A DTX3L CLHC1 MBD1 SEC23B ASPH CLCN2 GART ERC1 ST3GAL3 NUP62 GNAS MINDY1 SERPINI1 GLB1 TNIK THYN1 VRK2 LTAP1 WDR20 IRAK4 LRRC8A HMMR NKAPD1 ATG13 CRCP WASF1 CUL4A ATXN2L ARID4A DCAF8 MAX CASP8 IFT122 ABHD11 MIB2 TSEN2 ABCG1 HMBOX1 ZC3H14 NFAT5 TRPT1 RPAIN PDP1 ZNF655 CPEB2 TATDN3 KTN1 PPA2 H2AZ2 RPS24 NDUFC1 AGL SENP8 MLH1 BAX SH2B1 RNF170 ZGPAT STAT6 PARD6A HSD11B1L GTF2I BBIP1 ATRAID CD44 COX11 RO60 SEC31A METTL26 GSN IKZF3 PPP2R5C ZNF384 TCF7 LDHA BIN1 GLYCTK ANKIB1 CAMK2B SNX1 RNH1 AMACR AHI1 CLDND1 KCNIP2 OSCAR MUTYH ARTN ALG13 STRADA MADD ALG3 ZBTB37 TCF12 HMGA1 NF2 CAMK2D VEGFA PTCH1 MEN1 GABPB1 APP ACP1 PCBP2 ANK1 DCAF6 KCNQ2 YWHAZ KCNQ5 NUP98 TSPAN4 SSX2IP INCA1 PEG10 PDLIM5 CTSB RAB40C MROH8 TOM1 ECD CFL2 SLC35A4 ING4 CCDC121 DBI DRC8 SDCBP ADAM15 GPR137 PREPL
Column: supp_jem.20141380_JEM_20141380_TableS2.xlsx-GeneID_Suppl_Table2_Feb2015_txt-Unnamed_17
Caption: Supplemental Material

Paper: PMC4387288
